Source: Rummagene, which extracts columns of genes from supplementary tables. Genes are given as human symbols even where the study used another organism, and not in the table's order.

Genes (192): EEF2K CSNK2A1 ABL2 TESK1 DYRK1A STK10 YES1 SGK1 RET MAP2K2 STK38L PRKCZ DAPK1 PLK1 CLK2 CHEK2 DYRK3 ILK PRKDC BRAF TRPM7 FGR MAPK14 CSNK1A1 MAP3K6 PRKD2 MAPK6 AURKA MAPK10 RIPK3 NUAK1 DYRK2 ATR TTBK2 NEK9 MAPKAPK3 MAPK11 PRKCA MAP2K5 BLVRA CAMKK1 VRK1 CDC7 CDK2 TTK PAK4 CHEK1 AKT2 CDK16 RPS6KB2 MAP2K1 MOS STK39 PRKCB PLK2 MAPK3 LATS1 STK3 BRSK1 CAMK2B CSNK1E RPS6KB1 PRKCH CDK19 PKMYT1 BRSK2 MAP3K10 MTOR ERBB2 NEK2 EIF2AK2 MAPKAPK2 RPS6KA3 STK38 ROCK2 MAP4K3 CDK14 IRAK1 LYN CAMK2D LIMK2 LMTK2 ATM ROCK1 MAP2K4 FER MAPK13 MAP3K2 CSNK1D ULK1 CHUK TAF1 JAK2 PKM PRKACA EGFR PRKAA1 LATS2 MAP4K5 PDK3 MAPK1 CDK8 GSK3B WNK3 LCK TLK1 RAF1 PRKCG PRKAA2 MAPK15 MAP3K8 MARK2 CDK7 CAMKK2 GSK3A CDK4 MAP3K11 NLK DAPK3 BUB1 HIPK2 EPHA2 ULK2 MAP2K3 PRKD1 CLK1 PDK2 STK11 IKBKE PBK PRKG2 PRKCQ CDK1 NEK6 PRKG1 TLK2 CDK5 AAK1 MAPK7 LIMK1 CAMK1 WEE1 CDK6 AKT1 MAPK8 WNK2 PTK2 PDK4 MAP2K6 ALK SMG1 PIM1 MAP3K14 MET CSNK2A2 WNK1 MAPK9 IKBKB MAP3K3 FYN AKT3 MKNK2 SGK3 ARAF BCR RPS6KA1 PDPK1 MAP3K5 BMX PRKCE CDK9 CAMK2A FGFR1 UHMK1 MAP3K12 SRC PRKCD PRKCI CDK3 MELK PAK2 PLK3 SRPK1 PAK1 RPS6KA5 AURKB PTK6 ABL1 MYLK TNK2 TBK1 PDK1
Column: mmc17.xlsx-Kinase-Substrate_Combination-KSEA_Kinase-Substrate_Links_Combination; mmc17.xlsx-Kinase-Substrate_Trametinib-KSEA_Kinase-Substrate_Links_Trametinib; mmc17.xlsx-Kinase-Substrate_TAK228-KSEA_Kinase-Substrate_Links_TAK228
Caption: Supplemental Table S16

Genes (512): CDC20 LIN52 NIFK DNM1L TTK NUP98 SLC12A6 C9orf40 YWHAQ DLGAP5 FOXM1 CAV2 TDP1 STK38 STK38L AP2M1 MED1 CENPF PRKACA SRRM1 VIM HDAC9 NFKB2 MKI67 CHEK2 POU2F1 ARNT AKIRIN2 TERF2IP CNOT12 ABCF1 RPRD1B LASP1 MAPK12 SRPK1 AKAP12 DTL NBN EEF1D AKT1 WNK1 CAD LAMTOR5 RPS3 CTBP2 FOXO3 FURIN ILF3 RAD18 HDAC2 HMGCS1 MYL12B ECT2 PRKCD ARHGEF6 RACGAP1 DUT PABIR1 PPP1R12A MAP2K1 PPP2R5D MELK SKP2 SOS1 SSB NUP107 U2AF2 CCNE1 PRKCE NME1 EMD KLC1 CEP55 RPTOR PALLD SUZ12 MCM3 DNM2 CAMSAP1 SUGT1 PPHLN1 FLNC RCC1 PRKCA PEA15 LDHA SF3B1 PLK1 BAD RUNX1 SRRM2 ANKRD28 LMNB1 MARK2 ERRFI1 RFX1 CTTN TTN CALD1 CREB1 AURKA POLL HDAC7 DCK RNF20 ARHGAP24 PPP1R35 GOLGA4 NUP153 PSMD11 OGFR PLEK ABL2 KIF3A CDK16 STARD10 FOS CTNNB1 NELFA PHF14 ANXA2 ORC2 PNKP KIF13B SPHK2 NCOA3 WWTR1 XRCC4 THRAP3 TERF2 NEK6 PPP1R2 HLA-A CCNL2 ATG9A XRN2 MYH10 DPYSL3 PATL1 MCRIP1 ADD1 KRT8 FBXO4 CALU TRPM7 UBXN1 KRT18 HTT MAP3K11 HIF1A CBY1 RICTOR RBM3 SQSTM1 ESPL1 MTA2 XRCC6 FOXK2 TFRC PLEC AHNAK JAK2 USP16 NPM1 ASF1B SP3 PDCD5 BLVRA CGGBP1 MDC1 GYS1 PRKAB1 PPM1G BAZ2A GSK3B MED14 HSP90AA1 SPDL1 STAT5A ITGB1 CFL1 NFATC4 MAPKAPK5 NUMA1 EIF4G1 FXYD1 TPX2 PRKAA1 RSF1 EEF2K TAF7 PAICS USP7 RAB3IP PIP5K1C KAT7 MAPK14 PIK3C2A DNAJC5 NFAT5 HNRNPK HNRNPUL1 EIF4B AMOTL2 PXN BRD9 SLAIN2 ATRIP HMGA1 AFAP1 RIOK2 TP53BP1 NCAPH PAK1 CDK9 TLN1 MPZL1 OSBPL11 EPHA2 SCML2 MTMR2 PRKAR1A CAV1 HDAC3 MYH9 LIPE ETV6 RAD50 SMC1A XRCC1 CLIP1 BUB1B KAT5 RAPGEF2 DROSHA GSTP1 BOD1L1 ANAPC1 TCF3 TBC1D4 RTN4 PYGO2 KIF23 NPAT STMN1 ERF PRKDC NOS3 GIGYF2 MCM4 ADD3 UHRF1 PDCL ZBTB4 NEDD1 YAP1 DBNL EIF3J JUN BECN1 MCM2 HNRNPC TCOF1 DAP RABEP1 TSLIG2 SUDS3 RBL1 CCNH APLF TOP1 CIC CAMSAP2 SPTBN1 DCP1A RELB NOL3 HSF1 NOSIP LARP1 PKD2 PHF6 PDPK1 RAB11FIP2 MARCKS STX1A NCOR1 SIRT2 SUN2 EFHD2 CD44 LMNB2 NEK7 SNW1 CDK1 MEF2A MAPK7 NDRG1 PTGES3 NF2 SP1 UIMC1 SUFU PLCB3 MRTO4 ETV1 UPF1 CTDP1 HDAC1 SGO1 KIF2A MAP4K3 PFKFB3 NCAPG WAS EZH2 HNRNPH1 OXSR1 TOP2A ARID4A HNRNPD LMNA EPRS1 CSNK1E CYLD FXR1 OPTN IMPDH2 PRKD2 PPP1R12C EYA3 GINS2 EIF2AK2 GMPS ATM LATS1 TTI1 LIMK1 CHEK1 EIF4EBP1 CUEDC2 FOSL1 TFPT MAPK6 MCL1 CDKN1A NCOA2 NHERF1 MAPK3 LIG1 SETDB1 CDC25B ABI1 CNN3 EIF4A3 CAAP1 TOR1AIP1 NCBP1 VCP BRAF CDCA8 STIM1 PPP1CA RBL2 NUCLEOLIN CCDC88A CDC23 MAF1 EIF6 CBX3 STAT3 OTUB1 JUNB DVL2 E2F1 CCDC6 IRS1 CEP76 EGFR TPM1 ARHGDIA HSPB1 EIF2S2 UBAP2L VASP CSNK2B SNRNP70 TMPO RB1 DPYSL2 KIF22 RRAS2 BAG3 BCLAF1 ZC3H4 ZC3H18 RAD9A SSR1 MBD3 MAPK9 ZC3HC1 ADD2 ORC1 SRSF9 NUDC DAXX TFDP1 BRCA1 LRWD1 MTOR EIF4ENIF1 CHD4 NCKAP5L FLNA STAT1 SNAPIN TP53 SF1 GBF1 DMAP1 PGK1 NDE1 ELL TARDBP PDIA6 CDCA5 POLM ETS1 PKM PTK2 PKN2 GFPT1 TPR DNMT1 RBM17 MAPK1 GORASP2 MAP2K4 SRSF11 EP300 ATF2 HNRNPU RIN1 GJA1 PTBP1 SFPQ F11R AKT1S1 CRKL MYC RRM2 PTPN1 SAMHD1 NHERF2 PDHA1 RCAN1 PGAM1 NCOA1 USP1 DDA1 DENND3 CRK RPS6KA1 NUP50 PI4KB TWIST1 NUP133 LRP6 POLR1G SMC3 ZYX PRKCB ARHGEF2 MICALL1 EMSY ARHGAP35 NEDD4L CTTNBP2NL PDS5B KIF20B CRTC2 PSMC4 TAGLN SLC9A1 ARID1A GTF2A1 RPS6KA5 SUPT5H ELAVL1 RALY CTPS2 EEF2 USP10 TAGLN2 SRSF1 ORC6 ATR PRPF31 CEP170B DDX24 FMR1 PML WDR77 IGF2R PTPN2 TRIM28 GAPVD1 PELP1 HSP90AB1 URI1 KLF3 MYLK
Column: mmc17.xlsx-Kinase-Substrate_Combination-Unnamed_1; mmc17.xlsx-Kinase-Substrate_Trametinib-Unnamed_1; mmc17.xlsx-Kinase-Substrate_TAK228-Unnamed_1
Caption: Supplemental Table S16

Genes (68): LCK BRSK1 RPS6KB2 PAK4 CSNK1E CDK5 MAPK1 JAK2 MTOR CDK6 MAP3K8 EGFR MAPK8 PRKACA MAP3K2 SGK1 MAPK3 MET FGR DAPK3 PLK3 LYN TNK2 WEE1 ABL1 CDK4 CDK2 PRKDC YES1 RET RPS6KA1 PRKCZ PRKAA1 PTK2 PRKG2 STK3 RPS6KB1 EEF2K AKT2 PRKG1 CDK3 MYLK DYRK2 MAPK10 PDPK1 STK39 MAPK13 FGFR1 MAP2K1 SRC PKMYT1 STK10 BMX CAMK2A ILK IKBKB MAP3K12 CAMK2D TTK ATM NUAK1 ERBB2 CHUK MAP2K2 AKT1 MAPK11 WNK3 CDK1
Column: mmc17.xlsx-KSEA_Results_Combination-KSEA_Results_Combination
Caption: Supplemental Table S16

Genes (56): WNK2 TNK2 PRKCA FER RPS6KB2 MAPK1 WNK1 AKT3 PRKCH RET CAMKK1 CAMKK2 PRKG1 RPS6KA1 PKMYT1 ROCK1 MAPK3 BRSK1 PRKCZ MAP3K2 CAMK2B MTOR DYRK2 RPS6KA5 MAP2K2 PLK1 ERBB2 PAK4 PRKG2 BLVRA DAPK3 MAP2K1 MYLK PLK2 MAP3K11 AURKB LCK PRKAA1 PAK1 STK38 TAF1 STK11 BRSK2 ALK WEE1 WNK3 PDPK1 MAP4K3 ILK MAP3K12 STK38L DAPK1 CSNK2A1 STK39 LYN PLK3
Column: mmc17.xlsx-KSEA_Results_Trametinib-KSEA_Results_Trametinib
Caption: Supplemental Table S16

Genes (43): PRKCI BRAF MAPK9 PRKCA MAPK15 ARAF RPS6KA5 PDK1 PRKCB AKT1 FGFR1 AURKA PDPK1 PBK DAPK1 RAF1 PDK3 NUAK1 CDK9 MAP2K1 PRKDC MAPK10 PTK6 IKBKB MAP3K14 VRK1 PDK2 MTOR CDK4 PRKAA1 PRKCD DYRK2 RPS6KB2 AKT2 PRKCZ PLK3 CSNK2A1 EGFR ATM CDK6 PDK4 MAPK3 CAMK2D
Column: mmc17.xlsx-KSEA_Results_TAK228-KSEA_Results_TAK228
Caption: Supplemental Table S16

Genes (18): PYGB ACTA1 CACNB3 ERBB2 BMP2K TLK2 PRKDC MTOR JUN RICTOR NOS3 RTN4 EEF2 CASK NDUFAF2 XIAP SPP1 SLC25A6
Column: mmc22.xlsx-Phospho-Gene
Caption: Supplemental Table S21

Genes (18): TLK2 JUN SPP1 CACNB3 SLC25A6 CDK7 PYGB RICTOR ERBB2 XIAP RTN4 EEF2 NDUFAF2 PRKDC BMP2K ACTA1 MTOR NOS3
Column: mmc22.xlsx-Phospho-HGNC_ID
Caption: Supplemental Table S21

Genes (15): PRNP S100A4 ITGB3 MMP1 GPD1 EGFL7 HBB C6 COQ8A ACTA1 ANGPT2 DDR2 CACNB3 RYR1 CACNB1
Column: mmc22.xlsx-Protein-Gene; mmc22.xlsx-Protein-HGNC_ID
Caption: Supplemental Table S21

Genes (38): HAPLN1 TNC CPLX1 ALDH6A1 NOL3 ARHGEF17 GSN POSTN DCXR H1-10 CRABP2 TPPP3 LUM TIMM9 CA12 LOX MACROD1 HAPLN3 API5 AK5 NFIC NIPSNAP1 NIBAN1 PLEKHA2 REEP5 KIF5C ANP32B AMACR SART3 CBX5 CLEC2B CRAT GSTZ1 CLYBL THY1 AASS WNK1 SPATA20
Column: mmc13.xlsx-Combo_Tram-Gene_Names
Caption: Supplemental Table S12

Genes (22): PRG4 WNK1 SUPT20H API5 SART3 H1-10 TIMM9 THY1 CLYBL POSTN LUM DCXR CBX5 NFIC REEP5 TPPP3 KIF5C AASS GSTZ1 CPLX1 NOL3 AMACR
Column: mmc13.xlsx-Combo_Tram-Protein_Name
Caption: Supplemental Table S12

Genes (18): NEB MYH2 MYBPC1 MYOM2 TTN CKM SERPINB2 LDB3 MYOM1 MYH4 SEMA3A TNNI1 MYH13 CSRP3 TNNI2 FABP3 RYR1 NUDCD2
Column: mmc13.xlsx-Combo_TAK228-Gene_Names
Caption: Supplemental Table S12

Genes (11): MYH13 CSRP3 LDB3 TNNI1 SERPINB2 MYOM2 MYH2 MYH4 MYOM1 TNNI2 RYR1
Column: mmc13.xlsx-Combo_TAK228-Protein_Name
Caption: Supplemental Table S12

Genes (44): MARCKS GBP2 ETFA DGUOK PRICKLE3 DHRS2 LDHC GIMAP5 SRSF9 DNAJB4 EML4 PPP3CA PDGFC RCAN1 PUS1 DGKB GAS6 TGFBR3 SUB1 NIPSNAP2 ACOT1 BRMS1L ENPP2 SFXN1 DHRS3 PPP2R3A SYNPO CLU C1R GALNT5 MAPT PHGDH BOLA3 NUCKS1 MFAP5 PTPMT1 PFN2 FGF2 TPI1 TENM3 C1S DMAC2L SOD2 SYT1
Column: mmc13.xlsx-Combo_Unique-Gene_Names
Caption: Supplemental Table S12

Genes (27): PHGDH ETFA TENM3 SRSF9 GAS6 DGKB SPAG1 BOLA3 DGUOK C1R ACOT1 FGF2 DMAC2L ENPP2 SFXN1 GBP2 DHRS2 NUCKS1 C1S MFAP5 RCAN1 SYT1 SYNPO PDGFC DHRS3 MAPT LDHC
Column: mmc13.xlsx-Combo_Unique-Protein_Name
Caption: Supplemental Table S12

Genes (443): RBM27 CACNA2D1 RPL37 THBS1 FAHD2B TSLIG3B TRIQK ABI1 TCF3 MSH6 MGST3 RFTN1 RBBP9 NRBP2 GRP HMGCL SIRT3 BAG1 FN1 SH3KBP1 HS3ST1 MPI GTF2F1 SARM1 EPS15L1 LRP1 SRR LHPP H2AX SVIL VMP1 PDCD4 SYNM CD99 OSBPL5 TBC1D10B TMEM35A GRAMD4 SIVA1 CASP7 TBC1D5 DPYSL3 NASP MICALL2 SCD C1RL CRIPT GSTT1 COL18A1 NMRK1 ARPC2 NEFH CREB1 MSH2 NOVA1 SERPING1 BANF1 NEK4 ABHD14B ACAA1 AGRN TEAD1 LMNA SCAF1 EHD3 POLDIP3 TBX15 PPP1R9B NEK7 SSRP1 TCEAL3 DCAF10 BCAM VCAN SMARCC2 AHDC1 CRELD2 IFIT3 SCP2 WWTR1 CRTC3 ALDH7A1 DCBLD1 DEK PUF60 GTF2I FKBP5 SCAF4 APEX1 NAPRT TCEAL1 PML PEF1 BST2 SAMHD1 S100PBP ZC2HC1A ARL6IP4 H1-2 EMILIN1 STK17A TMEM230 MX2 GAA AHNAK2 OAS1 IDH2 TKFC OAS3 HMGN5 HDGFL2 S100A10 SUPT16H CHCHD2 TGFB3 UBR7 PPIC PABIR2 GUSB SRP9 SH3D19 APOBEC3G COMT EPHX1 PLAAT3 IFIT1 PLSCR1 UBA7 S100A1 LIMS1 CDCA7L SFN CD99L2 INF2 MMP8 MAPK1 SRP14 PTMA SP110 ASMTL BDH2 KIF7 HLA-A SLC27A1 ME3 HUWE1 RGS10 MRTFA MT2A TOM1 GRB2 BAD COL1A2 KIAA1191 GALM COL6A2 BACC1 LOXL2 MSL3 ISG15 PAFAH1B3 CETN2 DCUN1D4 ZFYVE19 RANBP1 ARMCX1 CDV3 NNMT ATP5IF1 MBD3 SOS2 ARPP19 ZMYM3 CRIP2 HTRA3 SOD1 SNCB ALDH4A1 GPD1L SSC5D MDP1 TOX2 MRC2 ANK3 FUCA1 P3H4 MBP FKBP3 OSCAR CABP7 C1orf198 MOB3A GTF2F2 HEBP1 CBR4 PGAP1 NUMA1 CZIB COPZ2 TENM4 SMAP2 HP1BP3 PYURF RIN1 NQO2 MAP4 BPHL TP63 SIAE SEC31A PEG10 TRIM22 ARFGAP3 CNP CCDC117 ZIC1 MTG2 KDM4C EIF3D VAT1L IDUA CPM AK2 UNG TARDBP ATP2B1 YAP1 IDNK FES ISOC2 REEP6 ANP32E CPS1 KIAA1143 RRBP1 MPG OLFML3 MX1 COL3A1 LIMA1 NAP1L1 DPF3 GBP1 ARL3 LTBP2 PSME1 ANK2 RPL13 LZTFL1 ZNF280C CCDC85B CAPZA2 RIGI ADD3 SNED1 PPP1R10 SCAF8 SPAG7 MTHFS ATF2 SMYD3 CNN2 PIN4 GSTM2 RAI1 ENSA EMD GRHPR UBE2L6 SOX2 HMGA1 HLTF RPL6 CMBL PTPN14 LAMP2 PTGES TIPIN AAMDC TMEM260 HMGN3 LMNB1 NMRAL1 FAH GSDMD VWA5A CTSD BCL7A TPMT SEPTIN9 PIR SH3BP5 ENGASE COTL1 KHDRBS3 TMA7 EML1 OSBPL10 CDKN2C FLYWCH2 EIF1 CFDP1 ZNF326 PAK2 PHF8 ACTR1B SP140L MMP10 ZFAND2B TCEAL4 RTN1 PLD3 CPSF6 HMGN2 MTA3 KHK ZRSR2 PTMS IRF9 SYNC NDUFB1 CHAMP1 NHSL2 TAF15 HSPG2 NENF PSIP1 ZNF428 PSMA1 CSPG4 LAP3 FHL3 SLC5A3 PCOLCE ZC3H10 CIRBP PSMA3 CNPY3 CHURC1 HMGN1 ZFP36L2 CARD16 MRPL33 TOP1 SOX9 LTBP4 SEC13 MAVS CD63 UBQLN4 CENPX COL6A1 MGMT TERF1 SLC9A7 RNF31 SORBS3 SRD5A3 PTPN21 CD109 UPF3A BLVRA PDLIM7 HLA-C LANCL2 RTL8A LTBP3 IFIT2 DLG1 PTPA CASP1 VGLL4 AEBP1 FDXR NHEJ1 DNAJC8 MTA1 DNAJC25 TFRC IMPA2 PYCARD HNRNPA0 DGLUCY FKBP9 MAGED1 PACSIN2 SUN1 OASL SAMM50 SCUBE3 PHPT1 CDC42EP3 MELTF COL12A1 CTSZ DPYD GSTM4 MFF SP100 CDH13 RIDA PHYKPL NTHL1 FBXW8 ARHGEF10 TOPBP1 ARL4C ALCAM EFHD2 SERPINF1 LMNB2 FN3K KRT8 LMCD1 AKR1A1 ITGA10 CRIP1 POLB SV2A TP53BP1 VEZF1 LRATD1 IFI27L2 CEND1 IRS1 FAM204A SSBP4 RPP25 ADA ISYNA1 UHRF2 CEP68 ERI1 FBXO4 UIMC1 ZNF691 HPF1 CAPG HLA-B GLB1 COA6 GBP5 CMC4
Column: mmc13.xlsx-Tram_Unique-Gene_Names
Caption: Supplemental Table S12

Genes (263): SNED1 ISG15 BACC1 TOX2 COA6 PSME1 CEP68 PYURF SRP14 MBD3 IFIT3 GBP1 MMP8 MMP10 CETN2 EIF3D ARL3 HTRA3 MGMT CSPG4 CPSF6 ADA FES LTBP3 BCL7A AAMDC EIF1 SSRP1 MX1 OAS1 UBR7 CNPY3 PEG10 NQO2 OASL SRR UBA7 BAG1 KDM4C CFDP1 PUF60 BPHL NUMA1 PIN4 KHK SP110 SARM1 ISYNA1 PML ALCAM KIF7 SV2A CRIPT IMPA2 DPYD PHPT1 ZFYVE19 LIMS1 LMNB1 PLS1 HEBP1 LTBP4 ATF2 ERI1 BCAM RFTN1 FN1 TPMT YAP1 GRB2 CREB1 ARPC2 APEX1 HLA-B SMAP2 INF2 CD99 HLA-C CD109 OSCAR CZIB GPD1L IFIT2 GRP PLD3 IRS1 VCAN LAMP2 VAT1L EMD TKFC CDC42EP3 GSDMD SCAF8 UIMC1 IRF9 LMCD1 CASP1 EFHD2 AHDC1 LIMA1 FHL3 TFRC ABI1 RBM27 SMYD3 UHRF2 NEK4 MRTFA NEFH NHSL2 LOXL2 DLG1 PTMS GBP5 ANK3 RGS10 MAP4 RBBP9 PHF8 UBQLN2 NASP ENSA ISOC2 RRBP1 CMC4 TENM4 RIN1 VEZF1 NENF HMGN2 CNN2 OAS3 SOX2 TOM1 BANF1 BST2 CRIP2 RPP25 SOX9 SCAF4 COMT PPIC LRP1 SAMM50 MTHFS DPF3 HMGCL NHEJ1 MTG2 TRIQK IDUA PTPA MTA3 GRHPR MAVS FBXW8 CRTC3 DEK NEK7 RIDA AGRN CAPG VGLL4 DCUN1D4 VMP1 UNG ZMYM3 ARL4C ANK2 H2AX IFIT1 CD63 TBX15 SEC13 CDV3 MX2 PDCD4 EHD3 SVIL PTMA POLDIP3 RAI1 REEP6 FBXO4 NMRK1 WWTR1 LTBP2 LHPP MSH2 SIVA1 MOB3A FKBP9 TOP1 PTGES MFF RIGI MGST3 BDH2 CIRBP AEBP1 CABP7 FKBP5 PAK2 KRT8 PEF1 ZIC1 HLA-A SCP2 CMBL MSH6 SPAG7 NNMT HMGN1 P3H4 TMA7 LMNB2 NOVA1 MPI CENPX HPF1 SIAE MBP RTL8A HMGA1 GTF2I LMNA GSTT1 FN3K RTN1 RNF31 HMGN3 HLTF HMGN5 HUWE1 CRIP1 TEAD1 TERF1 GSTM2 MTA1 SP100 TGFB3 TIPIN PGAP1 CBR4 SUN1 BAD TAF15 CASP7 NRBP2 MRC2 SSBP4 FKBP3 PIR SERPINF1 GALM GAA COTL1 PSIP1 GSTM4 C1RL SOS2 COPZ2
Column: mmc13.xlsx-Tram_Unique-Protein_Name
Caption: Supplemental Table S12

Genes (63): OGG1 XIRP1 PRND FXYD1 DES ZFHX3 ACSL6 DNAJB5 FOSL2 PPP1R12B PCOLCE2 TXNIP STAC3 DNAJA1 MYL1 ACSL5 PDLIM3 C6 CACNB1 HPS4 ABCD2 HBG1 EIF2S3 MMP1 TMOD4 DDR2 ITGB3 MYH1 DYNC1I1 DNAJA4 TAGLN3 SACK1D MYL5 HBA1 MYH15 HBD LIPT1 MYH8 TNXB MYL6B ACTA2 SPTB CACNB3 ALDH1L1 MYL9 ATP2A3 TPM1 HBB GPD1 PRNP RAP1GAP2 SYNPO2 LIMS2 MT1F FASTKD3 TAF1C ACTA1 ANGPT2 SPON1 CASQ1 FHL1 COQ8A STEAP2
Column: mmc13.xlsx-TAK228_Unique-Gene_Names
Caption: Supplemental Table S12

Genes (37): TMOD4 ACSL6 ACTA1 DDR2 MMP1 FXYD1 STAC3 HBG1 SCN2A TPM1 PRND HBD TAF1C COQ8A MYL1 TNXB TXNIP SPON1 MYL5 ZFHX3 MYL9 PPP1R12B ABCD2 CASQ1 HPS4 OGG1 LIMS2 MT1F MYH8 MYH1 FHL1 ACSL5 FOSL2 HBB MYL6B XIRP1 MYH15
Column: mmc13.xlsx-TAK228_Unique-Protein_Name
Caption: Supplemental Table S12

Genes (66): ITPKB NFKB1 RTN4 PYGB BMP2K LDHA CAMK1 MTOR TUBB PRKACA ICAM1 HMGB1 EZH2 TLK1 TOP2B ATP2B1 MAPK3 ARAF YES1 NDUFAF2 BRAF PRMT5 SLK SPP1 TAOK2 SETD2 ATP2A2 FASN SLC12A4 LIG1 WNK1 BRD1 TUBB6 CDK13 TUBA4A MAPK1 PSMC4 PSMF1 PIK3C2A NEK9 DNMT1 NOS3 RICTOR CASP4 HDAC2 AKT1S1 DYRK1A ACACA TUBB2A PKN2 MAP3K4 TOP2A EGFR ABCC4 HDAC1 MAP1A RPS6KA1 PKMYT1 PTK2 COXFA4 SLC9A1 SLC1A5 PRKCD PIK3R2 PRKDC GSK3A
Column: mmc20.xlsx-Phospho-Gene
Caption: Supplemental Table S19

Genes (65): COXFA4 SETD2 MTOR CDK13 ITPKB BRD1 ATP2A2 MAPK1 TLK1 PIK3C2A MAP1A TUBA4A EGFR PRKCD ABCC4 SLC1A5 TOP2A MAP3K4 PIK3R2 MAPK3 RICTOR HDAC2 ACACA TUBB2A SLC9A1 EZH2 DYRK1A DNMT1 WNK1 BRAF NEK9 LDHA CASP4 FASN PSMC4 AKT1S1 TOP2B NOS3 GSK3A CAMK1 PRKDC SPP1 ICAM1 RPS6KA1 BMP2K YES1 ARAF PSMF1 TUBB6 PTK2 HDAC1 PKN2 HMGB1 TUBB RTN4 ATP2B1 PRMT5 SLK TAOK2 PKMYT1 SLC12A4 NDUFAF2 PYGB NFKB1 PRKACA
Column: mmc20.xlsx-Phospho-HGNC_ID
Caption: Supplemental Table S19

Genes (29): CLU RYR1 FYN ENPP2 LOXL2 SPP1 DCLK1 FGA ICAM1 WNK1 SNRK CXCL8 AKR1C3 CENPE ANGPT2 FGB HPSE CA12 PDGFC QPCT C1R AKR1C1 FGF2 C1S AKR1D1 EGFL7 NOS3 PLAU XDH
Column: mmc20.xlsx-Protein-Gene
Caption: Supplemental Table S19

Genes (29): FGA C1S FYN AKR1C1 CLU SPP1 NOS3 RYR1 CENPE XDH ZNF622 HPSE WNK1 AKR1D1 PLAU LOXL2 CA12 DCLK1 FGB ANGPT2 AKR1C3 ENPP2 FGF2 QPCT C1R ICAM1 EGFL7 CXCL8 PDGFC
Column: mmc20.xlsx-Protein-HGNC_ID
Caption: Supplemental Table S19

Genes (220): ACAA1 TOP2B PSMA3 S100A1 ADA C1R SETD2 SLC9A1 ABL1 AKT1S1 HPRT1 NEK4 RTN4 MGAM SIRT3 NFKB1 PYGB ISG15 ICAM1 LIG1 TUBB6 PON1 BMPR2 XIAP SOD1 SV2A SNRK KCNQ5 NME1 ITGB3 POLB SPP1 PIK3C2A GAA GOT1 PRMT5 FGB PSMF1 AKR1C1 MMP10 EGFR CTSD HDAC1 PRKACA PTK2 TGFBR2 CTSZ ITPKB STK17A ATP6V1A ANGPT2 MMP1 TPMT NEK1 PSMC4 PRKCD CMPK1 MTOR FASN ARG1 HBB PSMC1 KDM4C ATP2B1 MAPKAPK2 OXSR1 ERBB2 XDH GPD1 DCLK1 LAP3 CAMK1 IDH2 CACNB3 C3 APOE WNK1 TUBB2B GAK C7 MMP8 CACNB1 EGFL7 COMT FN1 ACACA PSMD11 ITGAV SLC25A6 ACTA1 MAP3K4 AKR1D1 DPYD NEK9 CENPE PHF8 TGFB3 CACNA2D1 DPP9 HPSE SLC27A1 VWF KDR CUL4A CDK1 LNPEP EZH2 RYR1 EIF2AK4 FGF2 C1S CASP4 PDGFC CXCL8 PRKAA1 NDUFB1 PSMA1 BCR JUN CHEK1 STK38L TOP1 SERPINF1 SPHK2 ANXA5 EEF2 CDK17 PRKCA FGA APEX1 TLK2 PDE4D COQ8A FES BMP2K MAPK3 ATP2A2 PLAU PKMYT1 POLE4 SLC5A3 MAP4K4 MAP3K2 C6 TLK1 HSP90AA1 AKT2 BRAF CASP7 CEBPB MAP3K7 RICTOR ITGB5 MPI CAMKK2 MARK2 DYRK1A IMPA2 FYN NFKB2 PIK3R2 TOP2A ATP6V1B2 AKR1B1 CSNK2A1 PSME1 NQO2 ABCC4 NOS3 TUBB RPS6KA1 PRKDC SLC1A5 LOXL2 ENPP2 SLC12A4 PRNP SH2B3 PRDX5 S100A4 F2 CA12 DNMT1 EP300 PKN2 GSK3A NDUFAF2 ARAF BRD1 HDAC2 HSP90AB1 ADAM10 SRD5A3 MAPK1 PRKD2 DDR2 CASP1 HMGB1 AKR1C3 PDE4A TUBA4A SLK YES1 TUBB3 MAP1A PAK2 HEBP1 CDK13 TAOK2 TAOK3 QPCT TUBB2A LDHA CASK MYLK NPEPPS MAP2K4 COXFA4 AKR1A1 CLU
Column: mmc19.xlsx-Master_Drug_Table-Gene
Caption: Supplemental Table S18

Genes (219): C7 CAMK1 PYGB FGA CASP1 ZNF622 AKR1C3 QPCT APOE GAA MPI STK17A MYLK NOS3 CENPE CASP7 MAPK3 PKN2 ISG15 CDK1 ADA PRKD2 MAP1A NEK4 TAOK2 TPMT PSMC4 C3 TUBB2A CUL4A SLK KCNQ5 EGFR PDE4D PSMF1 FASN AKT1S1 COQ8A CDK7 ARG1 SOD1 FN1 MAP2K4 ATP2B1 CDK17 SH2B3 CACNB3 PSMA1 BMPR2 LOXL2 AKR1D1 MAPK1 ABL1 MGAM PKMYT1 SV2A CACNA2D1 MARK2 HMGB1 GSK3A TUBA4A SIRT3 HDAC2 XDH NDUFB1 CSNK2A1 NFKB2 STK38L PRKCD MMP10 FGF2 KDR PRDX5 KDM4C NQO2 PDE4A JUN CXCL8 PSMC1 DCLK1 CTSD CAMKK2 COXFA4 BRD1 DNMT1 ATP6V1A COMT MAP4K4 WNK1 SPHK2 ANXA5 NFKB1 FGB HSP90AB1 PSMA3 ITPKB CACNB1 PSME1 TOP2A PRNP HPSE MAP3K2 IDH2 SETD2 PDGFC F2 EGFL7 GAK NEK1 DYRK1A MAP3K7 CASP4 NDUFAF2 TLK1 EIF2AK4 CMPK1 PLAU ANGPT2 PRKCA BMP2K EEF2 LNPEP SPP1 TAOK3 CDK13 TUBB ACTA1 GPD1 ITGB3 FES SERPINF1 ACACA SLC27A1 TUBB3 SLC5A3 POLE4 SRD5A3 NPEPPS PRKACA LAP3 PSMD11 ATP6V1B2 CA12 SLC9A1 C1S ATP2A2 ADAM10 TUBB6 PRMT5 SLC25A6 PON1 ITGB5 CHEK1 DPP9 MTOR ARAF TGFB3 PTK2 RYR1 OXSR1 S100A1 HDAC1 PIK3R2 PRKDC NME1 ACAA1 PIK3C2A MMP8 SLC1A5 IMPA2 NEK9 TOP1 TLK2 PRKAA1 TGFBR2 CEBPB RTN4 TOP2B DDR2 RPS6KA1 HEBP1 DPYD BCR SLC12A4 VWF MAPKAPK2 APEX1 AKR1A1 LDHA CTSZ POLB PAK2 YES1 S100A4 C6 MAP3K4 HPRT1 ENPP2 ABCC4 ICAM1 ITGAV RICTOR HBB EP300 XIAP C1R EZH2 AKR1B1 MMP1 ERBB2 PHF8 AKT2 FYN GOT1 AKR1C1 BRAF TUBB2B CLU HSP90AA1
Column: mmc19.xlsx-Master_Drug_Table-HGNC_ID
Caption: Supplemental Table S18

Genes (34): MAMDC2 BAK1 HPSE ICAM1 FGA LYZ PLAU PTPRZ1 ANGPT2 FERMT3 ESM1 STC1 SFRP2 EFNB2 CYP4F12 CXCL8 THBS2 PODXL FBLN1 ASS1 FGB DCLK1 FERMT1 ANKH IL33R NOS3 TAGLN3 LAMA1 KCTD12 CKB MAFB AKR1C1 TLL2 DNAH5
Column: mmc14.xlsx-Combo_Tram-Gene_Names
Caption: Supplemental Table S13

Genes (18): FBLN1 BAK1 ICAM1 TLL2 HPSE LAMA1 CXCL8 EFNB2 SFRP2 DCLK1 ANKH STC1 ESM1 NOS3 PODXL FERMT3 THBS2 MAFB
Column: mmc14.xlsx-Combo_Tram-Protein_Name
Caption: Supplemental Table S13

Genes (41): SDC4 RBIS LAMC1 F11R AKR1C3 SNRK FYN SH2D1B MLLT11 AKR1C2 HEXB SPP1 LAMB1 MYO1D SARAF LAMA5 CXCL5 QPCT LOXL2 SCARF1 AKR1D1 CDC20 APLP2 PID1 SNX18 XDH COL22A1 TES NRCAM CTHRC1 CD93 TNIP3 CENPE PTPRE TIMM8B MINPP1 SELENOS TMEM41B TSPAN13 IGFBP7 CAMK4
Column: mmc14.xlsx-Combo_Unique-Gene_Names
Caption: Supplemental Table S13

Genes (30): TNIP3 LAMB1 LAMA5 XDH SARAF MLLT11 FYN LOXL2 TIMM8B CDC20 SNRK CENPE NRCAM LAMC1 SDC4 SNX18 F11R SCARF1 PTPRE CD93 QPCT RBIS APLP2 SELENOS SLC12A7 PID1 HEXB TES MYO1D CXCL5
Column: mmc14.xlsx-Combo_Unique-Protein_Name
Caption: Supplemental Table S13

Genes (99): ARG1 HBD PAOX C7 DENND1C HBG1 ATP6V1E1 C6 ENTPD5 TF APOB SPHK2 DNAH17 TFPI2 HBZ CFB HS3ST3A1 CORO1A MGAM ARHGAP15 CP PPP1R3D PPP3CA TUBB2B STARD5 SERPINB2 KIF20A QNG1 SERPINB9 PKLR RAC2 GCNT2 SLF2 SLC30A5 PON3 RAB15 ATAD2B PLEKHA5 F2 TSPAN14 LRRC7 FAM107B PON1 PALM2AKAP2 LTF PTPRO CMTM4 ATP6V1A MASP2 SKAP2 TIMP1 ABCB6 ZNF25 ANGPTL4 CLSTN1 HBB NLRP10 SPTB SYNE3 PDE4D PLCB4 LCP1 ALDH1A2 GALNT6 H4C1 DOK3 HYAL1 ARHGAP9 RBPMS THBD PSTPIP1 SERPINB8 ITGB3 WNT2B RCBTB2 AS3MT COLEC12 ATP6V0D2 HPS4 APOE INSM1 RAB3IP SMARCB1 PLXNC1 ARRB1 MYLK ADAP1 C3 FAR1 VWF CCN1 MBOAT2 CEBPB ITIH2 ZNF185 TNXB SPP2 ATP6V1B2 MYO1F
Column: mmc14.xlsx-Tram_Unique-Gene_Names
Caption: Supplemental Table S13

Genes (29): THUMPD2 GFPT2 TOMM7 RPL36A ARL6IP1 HAT1 S100A4 POLR2L TRAF1 PDK3 REEP6 TNFSF9 HLA-B HLA-C LGALS3BP PCM1 FAH GSTM4 PRPS2 DNAL1 GRP PGM2L1 DCPH1 OTUB1 CD99 ZNF593 HACE1 GBP4 MARCKS
Column: mmc14.xlsx-TAK228_Unique-Gene_Names
Caption: Supplemental Table S13

Genes (18): HLA-B GSTM4 CD99 GFPT2 HLA-C PCM1 TRAF1 DCPH1 TOMM7 DNAL1 REEP6 PDK3 OTUB1 GBP4 PRPS2 GRP HAT1 HACE1
Column: mmc14.xlsx-TAK228_Unique-Protein_Name
Caption: Supplemental Table S13

Genes (87): HSP90AA1 FASN SPP1 XIAP TOP2B AKR1B1 NFKB2 MAPK1 FN1 TAOK3 CDK17 CMPK1 NEK1 HPRT1 ABL1 DPP9 ITPKB MAP3K2 SLC25A6 OXSR1 KCNQ5 SLC1A5 MAP2K4 PRDX5 PRKCD TOP2A WNK1 SETD2 LNPEP PTK2 ADAM10 PSMD11 PSMC1 PRKCA EP300 TUBB3 NEK9 PRKAA1 NME1 NPEPPS BRD1 CUL4A ATP2B1 KDR ERBB2 TLK1 ITGB5 MARK2 PRKDC CSNK2A1 EIF2AK4 NOS3 SLK SPHK2 GOT1 AKT1S1 POLE4 HSP90AB1 RICTOR EGFR MYLK MAP4K4 ANXA5 CDK1 GAK PIK3C2A PKN2 NEK4 SH2B3 SLC12A4 MAP1A CAMKK2 BCR PKMYT1 PDE4A PRKD2 YES1 DNMT1 TGFBR2 ITGAV STK38L BMPR2 MTOR MAPKAPK2 MAP3K7 AKT2 CHEK1
Column: mmc21.xlsx-Phospho-Gene; mmc21.xlsx-Phospho-HGNC_ID
Caption: Supplemental Table S20

Genes (77): FGB F2 PSMA1 PLAU C3 COMT POLB MAPK1 PDE4D ICAM1 NEK4 DCLK1 MGAM TGFB3 AKR1C1 AKR1A1 NQO2 PAK2 ATP6V1B2 SPHK2 ATP6V1A SLC5A3 HBB PON1 ACAA1 ITGB3 APEX1 FES TUBB2B S100A1 CASP7 GAA MPI TPMT TOP1 KDM4C LOXL2 PHF8 PSMA3 HEBP1 ANGPT2 MMP8 CACNA2D1 C7 WNK1 PSME1 IDH2 SV2A CTSZ VWF SOD1 SERPINF1 DPYD CA12 SLC27A1 NDUFB1 APOE SRD5A3 FGA NOS3 MYLK SIRT3 ATP2B1 HPSE STK17A CASP1 ADA ISG15 LAP3 MMP10 IMPA2 FN1 C6 CTSD ARG1 CEBPB CXCL8
Column: mmc21.xlsx-Protein-Gene; mmc21.xlsx-Protein-HGNC_ID
Caption: Supplemental Table S20

Paper: PMC8363840
